Source: Rummagene, which extracts columns of genes from supplementary tables. Genes are given as human symbols even where the study used another organism, and not in the table's order.

Genes (20): CFLAR, CLEC7A, CXCL5, DUSP6, EGR1, FOS, GNB5, IL18RAP, IL1RN, LILRA5, LMO4, LTBP3, MAN1C1, MNDA, MS4A7, NAMPT, PATL2, RASSF4, STAP1, TPCN2
Column: srep34579.nxml--Gene
Caption: datasets (Fig. 4a). The top 20 genes identified in the meta-analysis are listed in **Table 2**  Top 20 genes identified in meta-analysis of PD and MDD datasetsNAMPTLILRA5LTBP3EGR1CXCL5DUSP6IL1RNMNDAGNB5MS4A7MAN1C1CLEC7ASTAP1CFLARLMO4FOSPATL2RASSF4IL18RAPTPCN2

Paper: PMC5041099
